Gene lists read by software from the paper's tables and supplementary files (Rummagene). Names were converted to human gene symbols, whatever the organism studied; row order is not kept.

Genes (9): ALOX15B BAP1 EMC2 FTH1 HMOX1 ISCU LPCAT3 NOX4 SOCS1
Column: Table1.xlsx-Table_S1-Supplementary_table_1_Kaplan-Meier_survival_estimate_of_the_nine_FRGs_in_patients_with_TNBC_in_FUSCC_cohort

Genes (8): BAP1 EMC2 FTH1 HMOX1 ISCU LPCAT3 NOX4 SOCS1
Column: Table1.xlsx-Table_S2-Supplementary_table_2_Transcriptional_variations_of_the_nine_FRGs_in_patients_with_TNBC_in_FUSCC_cohort; Table1.xlsx-Table_S2-Unnamed_3

Genes (18): AKT1 CD274 EGFR ERBB2 ERBB4 MDM2 MTOR ODC1 PDE5A PDE6G PDE6H PIK3CA PIK3CB PIK3CD PIK3CG SLCO1B1 SLCO1B3 TP53
Column: Table1.xlsx-Table_S7-Unnamed_3

Paper: PMC12129930
